Paper: PMC3849321
Gene lists read by software from the paper's tables and supplementary files (Rummagene). Names were converted to human gene symbols, whatever the organism studied; row order is not kept.

Column: 1755-8794-6-34-S7.xlsx-Sheet1-Gene_symbol
Caption: 1,969 genes were differentially expressed between neurogenesis outliers and all other samples (Additional file **7**)  Additional file 7Differentially expressed genes for the Simons neurogenesis subgroup  Click here for file
Genes (1780): AAMDC, ACADS, ACAP1, ACKR1, ACLY, ACO2, ACOT11, ACOT13, ACTG1, ACTRT1, ADAM17, ADAM23, ADARB1, ADAT2, ADGRG2, ADH4, ADIPOR1, ADIPOR2, ADM2, ADPGK, ADRA2A, AFF1, AGAP2, AGO2, AK1, AKAP11, AKAP7, AKNA, AKR7A2, AKT1S1, ALDH8A1, ALDOB, ALG13, ALKBH1, ALKBH2, ALKBH3, ALOX5AP, ALPP, AMT, ANAPC1, ANAPC10, ANAPC13, ANG, ANGPT2, ANGPTL2, ANGPTL6, ANKLE1, ANKMY1, ANKRD13B, ANKRD33, ANKRD36B, ANKRD44, ANKRD6, ANKS3, ANO9, ANTXR2, ANXA6, AP1S1, AP2B1, AP3B1, AP5Z1, APBA3, APBB1, APBB3, APEH, API5, APIP, APOBEC3B, APOBEC3G, APOC4, AQP9, ARCN1, ARFGAP1, ARHGAP15, ARHGAP19, ARHGAP4, ARHGEF1, ARHGEF12, ARID3A, ARK2C, ARL16, ARL4C, ARL5A, ARPC1A, ARTN, ASAP1, ASB9, ASH2L, ASNS, ASPSCR1, ASTE1, ATAD2, ATG16L1, ATG5, ATG9A, ATL2, ATP13A1, ATP1B1, ATP4B, ATP5F1A, ATP5F1B, ATP5MC3, ATP5ME, ATP5MJ, ATP5PO, ATP6AP1, ATP6AP2, ATP6V1A, ATP6V1E2, ATP9B, ATRAID, ATXN2L, ATXN3, B4GALT1, B4GALT2, B4GALT5, BAIAP2L2, BANF1, BBOX1, BCAS4, BECN1, BEST2, BHLHE22, BIN3, BLK, BLOC1S6, BLTP2, BLTP3A, BLVRA, BLZF1, BMP7, BMP8B, BNC1, BNIPL, BORCS6, BRD7, BRMS1L, BRPF1, BTBD10, BZW1, C10orf67, C17orf58, C19orf53, C1GALT1C1, C1QC, C1QTNF12, C1S, C1orf116, C1orf122, C1orf50, C20orf141, C20orf96, C22orf23, C6orf47, CABP4, CACNB1, CACNB4, CALCOCO1, CALCOCO2, CALM3, CALML4, CALU, CAMK2B, CAMK2G, CAPN11, CAPN12, CAPZA2, CAPZB, CARD11, CARMIL2, CAVIN3, CBFA2T3, CBLN2, CCBE1, CCDC167, CCDC18, CCDC190, CCDC191, CCDC57, CCDC7, CCDC78, CCDC88A, CCL7, CCN1, CCNB1IP1, CCNB2, CCNL1, CCNY, CCPG1, CCR6, CCSAP, CD163L1, CD19, CD22, CD24, CD2AP, CD2BP2, CD47, CD68, CD82, CD86, CD9, CDC14B, CDC26, CDC42EP2, CDC42EP4, CDCA5, CDCA8, CDK13, CDK5RAP3, CDK6, CDK9, CDKL4, CDKN2A, CDKN3, CDR2, CDX2, CELA3B, CELF2, CEMIP2, CENPA, CENPK, CENPL, CENPM, CEP15, CEP20, CEP95, CERS2, CERS5, CES2, CETN2, CFAP418, CFAP74, CFL1, CHAC1, CHAT, CHCHD1, CHCHD10, CHCHD3, CHKA, CHODL, CHRNA5, CHRNB1, CHRNB3, CHST10, CIAO1, CIB3, CIC, CIRBP, CIT, CKS1B, CKS2, CLASRP, CLCN3, CLDN15, CLEC4E, CLEC4M, CLIC1, CLK2, CLNS1A, CLOCK, CLPSL2, CMAS, CMKLR2, CNGB1, CNKSR3, CNNM1, CNOT1, CNOT6L, CNOT7, CNST, CNTN2, COA1, COA8, COG3, COL4A2, COL9A2, COLGALT1, COLQ, COMMD2, COMMD7, COMTD1, COPB2, COPS4, COPZ2, COQ6, COQ8B, CORO6, COX11, COX15, COX16, COX17, COX5B, COX6A1, COX6C, COX7A2, COX7B, COX7C, COX8A, COXFA4, CPNE7, CPSF2, CRAMP1, CRCP, CREB1, CRISP1, CRLF2, CRYGD, CRYGS, CRYL1, CRYZL1, CSAD, CSDC2, CSF1, CSF2RA, CSF3, CSK, CSNK1G2, CSNK2A2, CSNK2A3, CSRP2, CST3, CTC1, CTDNEP1, CTDSPL2, CTIF, CTNNA1, CTNND1, CTPS1, CTSA, CTSB, CTSE, CUEDC2, CUTA, CXCR5, CXXC1, CYBC1, CYLC2, CYP1A1, CYP3A7, CYS1, CYSLTR1, DAD1, DAG1, DAND5, DAP3, DAPK2, DAPP1, DBT, DCAF12, DCAF4, DCAF7, DCLRE1C, DCN, DCTN2, DCUN1D4, DCXR, DDN, DDRGK1, DDX10, DDX11, DDX46, DDX51, DDX55, DDX56, DENND1C, DENND3, DENR, DERA, DERL1, DEUP1, DEXI, DGKD, DGUOK, DHCR7, DHPS, DHRS7B, DHRS9, DIMT1, DLD, DLEU7, DLST, DMAC1, DMC1, DMPK, DNAI2, DNAJA2, DNAJA3, DNAJA4, DNAJB14, DNAJC8, DNM2, DOK3, DONSON, DOP1B, DORIP1, DPM1, DPP7, DPYD, DPYS, DRG1, DSPP, DTNA, DTNBP1, DTWD2, DTX3, DUS3L, DUSP19, DUSP3, DUSP6, DUSP8, DXO, DYNC1I2, DYNLRB1, DYNLT1, DYRK1B, E4F1, EAF2, ECI1, ECPAS, EEIG1, EFCAB3, EFHB, EFNB2, EHD4, EHF, EID2B, EIF2AK1, EIF2AK2, EIF2AK4, EIF3C, EIF3F, EIF3K, EIF4A3, EIF4E2, EIF4ENIF1, EIF4G3, EIF5, ELAVL1, ELF3, ELOC, EMC1, EMC8, ENO3, ENOSF1, ENPP2, ENTPD5, ENTPD6, EOLA1, EPB41L3, EPDR1, EPG5, EPHB1, EPOR, ERAL1, ERAP2, ERICH5, ESRRG, ESS2, ESYT1, ETFA, ETV3, EVL, EXO5, EXOC1, EXOC7, EXOSC1, EXT2, EXTL2, EYA3, F12, F2R, F9, FAAP100, FAM20B, FAM3A, FAM50A, FAM53C, FAM89B, FANCD2, FARP2, FARSB, FASTK, FAU, FBRS, FBXO11, FBXO2, FBXO44, FBXW10, FBXW5, FBXW8, FCAR, FCF1, FCGR2B, FDX1, FERMT2, FGA, FGD6, FIG4, FIS1, FITM2, FKBP14, FKBP5, FMC1, FMNL3, FOCAD, FOXC1, FOXC2, FOXD4, FRAT2, FSAF1, FSD1, FTL, FTSJ3, FUBP3, FUNDC1, FYB2, FYTTD1, FZD7, GABBR1, GALNT11, GALNT2, GALNT3, GALT, GANAB, GAS2L3, GATA2, GATA4, GATD1, GBA1, GCA, GCLM, GCSH, GDAP2, GDE1, GDPD1, GDPD5, GFPT2, GFRA3, GGCT, GGT1, GHITM, GIMAP8, GINM1, GIPC1, GIT1, GJB6, GK, GLO1, GLRX, GLTP, GMIP, GNA11, GNB4, GNG11, GNG5, GNPDA2, GNPTG, GORASP2, GOSR1, GPN2, GPR149, GPR37, GPR65, GPRIN2, GPX6, GRAMD1C, GRHPR, GRIK2, GRIN1, GRIP1, GRM3, GSDMB, GSDME, GSPT1, GSTP1, GTF2E1, GTF2E2, GTF2F2, GTF2H1, GTF3C5, GTPBP2, GTPBP6, GYG1, GYPC, GZMA, H2AC11, H2AZ1, H4C3, H4C6, HACD4, HACL1, HADH, HAGHL, HAPSTR1, HASPIN, HAUS2, HAUS3, HCFC1, HCK, HCST, HDAC10, HDAC3, HDAC7, HDDC3, HDGF, HELZ2, HEMK1, HERC6, HID1, HIGD2A, HINT1, HIPK1, HIPK4, HIVEP3, HMG20B, HMGB3, HMGN2, HMGN3, HMGN4, HMMR, HNRNPA0, HNRNPA3, HNRNPDL, HNRNPH2, HNRNPM, HNRNPU, HNRNPUL1, HNRNPUL2, HOXB2, HOXB6, HOXB9, HOXC4, HPS1, HPS5, HRK, HSCB, HSD11B1, HSD17B1, HSD17B12, HSD17B14, HSD17B8, HSD3B1, HSF2, HSH2D, HSPB1, HTATIP2, HTATSF1, HTR2C, HTR7, HTRA4, HYPK, IARS2, IBA57, ICAM2, IDE, IDH1, IDH3G, IFFO1, IFIT5, IFNG, IFRD1, IFT172, IFT88, IK, IL10, IL11RA, IL12RB2, IL17RD, IL18, IL1RAPL1, IL22, IL22RA1, IL2RG, IL4I1, ILF2, IMPA2, INF2, INIP, INO80B, INPPL1, INTS9, IPCEF1, IPO9, IQCE, IRAK4, IRF3, ISCU, ISYNA1, ITGA3, ITGB1, ITGB1BP1, ITGB4, ITK, ITM2C, ITPRID2, JHY, JMY, JPH3, JUND, KATNA1, KCNB2, KCNH3, KCNH6, KCNK6, KCNQ3, KCTD10, KCTD13, KCTD7, KCTD9, KHDC1, KHDRBS1, KIAA0408, KIAA2013, KIF12, KIF13B, KIF4A, KIF5C, KLF15, KLF9, KLHDC2, KLHL12, KLHL20, KLHL25, KLHL27, KLHL8, KLHL9, KLK15, KLRC3, KMT2E, KMT5C, KNG1, KPNA2, KRT27, KRT71, KRT9, KRTAP21-2, KRTCAP2, KYNU, LACRT, LAIR1, LAMTOR5, LANCL1, LARP1B, LARS2, LASP1, LCN12, LCOR, LDHB, LDLRAP1, LEP, LEPROTL1, LGALSL, LGR4, LHFPL3, LHX1, LILRB1, LILRB2, LILRB3, LMOD3, LONP1, LONP2, LOX, LOXL4, LPP, LRFN4, LRFN5, LRRC25, LRRC3, LRRC32, LRRC3B, LRRC47, LRRC57, LRRC75A, LRRC8A, LRRN2, LSM12, LSM2, LSM3, LSR, LSS, LTN1, LUC7L2, LXN, LY75, LY9, LYSMD2, MAD2L2, MALL, MALT1, MAP1A, MAP1S, MAP2K1, MAP3K4, MAP6D1, MAPK11, MAPK6, MAPK7, MAPK8IP3, MAPK9, MAPKAP1, MAPRE1, MATN1, MATN2, MBD3, MBD4, MBD5, MBD6, MBOAT2, MBOAT7, MBTD1, MCC, MCEE, MCM8, MCMDC2, MDH1, MDH2, MED30, MEF2C, MELK, MEN1, MEPCE, METTL17, METTL21A, METTL25B, METTL3, MEX3C, MFAP1, MGA, MGST1, MGST3, MIB2, MICAL1, MID1, MID1IP1, MIIP, MINDY1, MINDY3, MIS18BP1, MLLT11, MMAB, MMD, MMGT1, MMP23B, MMP9, MNT, MOB1A, MOB3B, MPIG6B, MPP1, MPV17, MREG, MRFAP1L1, MRPL13, MRPL16, MRPL17, MRPL30, MRPL42, MRPL50, MRPL51, MRPL57, MRPL9, MRPS15, MRPS26, MRPS9, MS4A1, MSANTD4, MSH3, MSRB3, MTA2, MTERF4, MTF2, MTHFD2, MTMR14, MTMR9, MTNR1A, MUSK, MVB12A, MYH1, MYH9, MYO10, MYO3B, MYO7B, MZF1, N4BP2, N4BP2L2, NAA38, NAB2, NACC1, NADSYN1, NAPA, NAPRT, NARF, NAV3, NAXE, NBEAL1, NBPF20, NBPF3, NBPF9, NCAPG2, NCDN, NCF1, NCKAP1L, NCOA3, NCSTN, NDST2, NDUFA1, NDUFA11, NDUFA3, NDUFA8, NDUFA9, NDUFAB1, NDUFAF3, NDUFAF7, NDUFB3, NDUFB5, NDUFB6, NDUFB7, NDUFS4, NDUFS5, NECAB1, NEDD8, NEK3, NEK6, NEK8, NELFCD, NELFE, NES, NEURL3, NEUROD2, NFATC2IP, NFATC3, NFE2L2, NFU1, NFYB, NGDN, NHERF4, NHLH1, NHP2, NIBAN2, NIPBL, NIPSNAP1, NIPSNAP2, NIT2, NKRF, NLE1, NLN, NLRC3, NLRP12, NLRP4, NLRP8, NME2, NMUR1, NNAT, NOC4L, NOCT, NOL10, NOL7, NONO, NOSIP, NOTCH2, NOX1, NPAS1, NPR2, NPTXR, NR1D2, NR1H3, NR2C1, NR2E3, NR4A3, NRCAM, NRDE2, NRG1, NRG2, NRGN, NRIP3, NRSN1, NRSN2, NRXN3, NSA2, NSD1, NSRP1, NTPCR, NUBPL, NUDCD3, NUDT5, NUP133, NUP188, NUP85, NUP93, NUP98, NXF1, NXNL1, NXPE1, OARD1, OAZ1, OCIAD2, OR10A3, OR2A14, OR2A42, OR2AG1, OR2AG2, OR2F1, OR4D6, OR4S1, OR51A4, OR5AR1, OR6C4, OR6C76, OR8B8, OR9G9, OR9K2, ORC1, ORC6, OSBPL9, OSMR, OTC, OTX2, OXCT2, OXSM, P2RX7, P2RY11, P3H2, P4HTM, PAAF1, PABPC4, PAF1, PAGE1, PAK1, PAK1IP1, PANK2, PAPLN, PAQR5, PARP15, PATE2, PAX5, PAXBP1, PBK, PBX3, PBX4, PCBD1, PCDHA13, PCDHB9, PCED1A, PCMT1, PCMTD1, PCNP, PCYOX1, PDCD4, PDCD7, PDCL2, PDE6D, PDK4, PDP2, PDSS1, PDSS2, PDXP, PEAR1, PEG10, PELO, PELP1, PEPD, PEX7, PF4, PFKP, PFN1, PGAM4, PGAP1, PGD, PGM2, PHACTR1, PHAX, PHB2, PHOX2A, PIAS4, PIGF, PIGK, PIGT, PIGX, PIK3C2B, PIK3R6, PILRB, PIN1, PIP5KL1, PIR, PITHD1, PIWIL1, PIWIL3, PKD1, PLA2G2D, PLA2G4B, PLCH2, PLEKHA1, PLEKHG2, PLEKHJ1, PLGRKT, PLIN5, PLK2, PLPBP, PLS3, PLSCR2, PLXNA1, PLXNA3, PLXND1, PML, PMPCA, PMVK, PNKP, PNMA1, PNPLA7, PNPO, PNPT1, POC1A, PODXL2, POF1B, POFUT1, POGLUT1, POGZ, POLD4, POLG, POLH, POLR1C, POLR1E, POLR2B, POLR2D, POLR2G, POU4F1, POU6F1, PPAN, PPAN-P2RY11, PPFIA4, PPIH, PPIL3, PPM1B, PPM1D, PPM1G, PPM1K, PPM1M, PPP2R2B, PPP2R3A, PPP4R3B, PPP6R3, PRCP, PRDM11, PRDM12, PRDX3, PRDX4, PRICKLE4, PRKD2, PRKG2, PRKX, PRMT2IP, PRP4K, PRPF31, PRPH, PRPS1, PRRG2, PRRG4, PRSS50, PRSS53, PRXL2A, PSAP, PSG1, PSG6, PSIP1, PSMA3, PSMA4, PSMA6, PSMB1, PSMB2, PSMB5, PSMB6, PSMD1, PSMD11, PSMD2, PSMD3, PSMD6, PSMD7, PSME2, PSME3IP1, PSMG2, PSORS1C1, PSPC1, PSTPIP1, PTCD1, PTDSS2, PTER, PTGDR2, PTGER2, PTGFRN, PTGR2, PTPDC1, PTPN23, PTPN6, PTPRR, PUSL1, QDPR, QPRT, RAB11FIP3, RAB1B, RAB26, RAB39B, RAB3IP, RAB40C, RAB5B, RABEPK, RABGEF1, RABL2B, RACGAP1, RACK1, RAD51, RAD51AP1, RAET1L, RAI14, RALA, RALB, RALGDS, RAMAC, RAP1B, RAPGEF1, RASA3, RASSF3, RAVER1, RAX2, RB1, RBBP7, RBCK1, RBL2, RBM3, RBMX, RBP2, RCBTB2, RCCD1, RCSD1, RELA, RFC1, RFC4, RFTN1, RFWD3, RFX1, RGL2, RHBDF1, RHBDL2, RHOBTB2, RHOXF1, RIOX1, RIPK1, RIPPLY3, RMDN3, RNF150, RNF32, RNF6, RO60, ROBO1, ROCK2, ROMO1, RPF2, RPL11, RPL12, RPL18, RPL22, RPL24, RPL26, RPL26L1, RPL27, RPL27A, RPL30, RPL35, RPL35A, RPL39L, RPL7L1, RPL9, RPLP2, RPS13, RPS15, RPS16, RPS19, RPS2, RPS24, RPS26, RPS29, RPS3, RPS4X, RPS5, RPS6KL1, RPUSD4, RREB1, RSL24D1, RSPH3, RSRC1, RSRP1, RTN4IP1, RUNDC3B, RWDD4, S100A11, S100A3, S100A4, SAE1, SALL3, SAMD7, SAP30BP, SARAF, SAXO1, SBF2, SC5D, SCAF4, SCAP, SCFD2, SCIMP, SCLY, SCN3A, SCNN1D, SCOC, SCPEP1, SCUBE1, SDAD1, SDHA, SDHAF3, SDSL, SEC11C, SEC22A, SEC22B, SEC22C, SEC31A, SELE, SELENOK, SEMA3E, SEMA7A, SEPTIN6, SEPTIN9, SET, SETBP1, SETX, SFN, SFTPB, SFXN3, SGCE, SGK1, SGO2, SGSH, SGSM2, SH2D3A, SH3GLB1, SH3RF1, SHARPIN, SHCBP1, SHMT2, SHPRH, SHROOM4, SIAH2, SIN3A, SIPA1L1, SIRPG, SIRT5, SIRT6, SKIC2, SLAMF1, SLAMF6, SLAMF7, SLC10A5, SLC16A12, SLC17A9, SLC1A1, SLC1A5, SLC20A2, SLC23A1, SLC23A2, SLC25A15, SLC25A25, SLC25A37, SLC25A45, SLC29A2, SLC2A10, SLC30A3, SLC30A4, SLC35B1, SLC35B4, SLC35D4, SLC35E1, SLC36A4, SLC39A13, SLC39A3, SLC45A3, SLC49A4, SLC4A5, SLC4A8, SLC52A2, SLC5A8, SLC75A1, SLC7A1, SLC7A6, SLC9A2, SLC9A5, SLC9D1, SLCO2B1, SLCO4A1, SLIT2, SLITRK6, SLX4IP, SMARCA4, SMARCAL1, SMARCC2, SMG5, SMIM8, SMPD2, SNAP29, SNAPC1, SNRNP35, SNRPC, SNRPD1, SNRPF, SNRPG, SNW1, SNX11, SNX29, SNX3, SNX6, SNX8, SOX2, SPA17, SPACA5B, SPATS1, SPEN, SPI1, SPIN1, SPINT2, SPMIP3, SPPL2B, SPRYD3, SPSB2, SPTY2D1, SQOR, SRD5A1, SRGN, SRP14, SRP68, SRSF9, SS18L1, SS18L2, SSH2, ST13, ST7, STAM, STAR, STARD3NL, STAT2, STAT5B, STAU1, STEAP1, STK17B, STRAP, STRIP2, STS, STT3A, STX4, STX8, SUCLA2, SUCLG1, SUCLG2, SUMF1, SUMO2, SUOX, SUPT4H1, SURF1, SURF4, SUZ12, SYAP1, SYN1, SYNE1, SYNGR2, SYNJ2BP, SYT14, SYTL1, SYTL2, TAAR8, TACSTD2, TAF5L, TAF6L, TAF8, TALDO1, TARBP1, TARDBP, TARS2, TAS2R20, TAS2R40, TAX1BP3, TBC1D10A, TBC1D10C, TBC1D32, TBC1D3B, TBL1XR1, TBL2, TBP, TBX18, TCEAL3, TCF20, TCF3, TCF4, TCL1A, TCN2, TCP11, TDP1, TDRD1, TDRD6, TDRP, TEC, TEPSIN, TERF2, TEX2, TEX55, TFAP2A, TFIP11, TGS1, THAP12, THEMIS2, THOC3, THOC6, TIAM2, TIFA, TIGD2, TIMM21, TIMMDC1, TLK1, TLR1, TLR9, TMA7, TMBIM1, TMC8, TMCO1, TMCO4, TMED2, TMEM117, TMEM14A, TMEM14B, TMEM150A, TMEM17, TMEM176B, TMEM178A, TMEM184C, TMEM200B, TMEM205, TMEM230, TMEM245, TMEM267, TMEM50B, TMEM59, TMEM63A, TMEM65, TMEM68, TMEM69, TMEM74B, TMEM86B, TMEM9, TMEM94, TMPRSS11A, TMSB10, TMUB2, TMX2, TMX4, TNFRSF13C, TNFRSF19, TNFSF10, TNFSF13B, TNFSF14, TNFSF15, TNIP2, TNK2, TNNC1, TNR, TNRC6B, TOM1, TOMM34, TOPBP1, TOX, TPPP, TPT1, TPTE2, TRA2A, TRAF3IP2, TRAPPC4, TRARG1, TRHDE, TRIM11, TRIM13, TRIM25, TRIM32, TRIM44, TRIM6, TRIM8, TRIP4, TRMT112, TRMT2A, TRMT5, TRNT1, TRPC6, TRPV1, TSPAN5, TSR1, TTC8, TTC9C, TUBA1B, TUBB6, TXN, TYMS, TYW1, UBA7, UBAC1, UBALD1, UBB, UBE2D2, UBE2E2, UBE2G2, UBE2T, UBE2V2, UBE2W, UBL3, UBLCP1, UBTF, UBXN2A, UBXN4, UCHL3, UCK1, UCN, UGDH, UGGT2, ULK1, UNC13D, UPF2, UQCR10, UQCRC2, UQCRFS1, URM1, UROD, USE1, USP10, USP45, USP48, USP49, USP5, UST, UTP14C, UTP23, UTY, VAMP2, VAMP7, VASN, VAV1, VBP1, VCF2, VCX2, VGF, VGLL1, VPS11, VPS25, VPS26B, VPS26C, VPS35, VPS36, VPS39, VPS41, VPS72, VPS8, VRK2, WAS, WASHC3, WASHC5, WDR18, WDR27, WDR31, WDR59, WDR74, WNT16, WNT3, WRAP53, WSB1, XAF1, XIRP1, XKR3, XPNPEP1, XRCC2, XRCC5, XXYLT1, YAF2, YARS1, YBX1, YTHDC1, YWHAE, YWHAQ, ZBTB18, ZBTB2, ZBTB48, ZC2HC1C, ZC3H10, ZC3H12A, ZC3H3, ZCCHC17, ZDHHC3, ZDHHC4, ZDHHC8, ZDHHC9, ZFAND5, ZFP37, ZFP42, ZFP69B, ZFPM1, ZFPM2, ZFR, ZFY, ZFYVE26, ZFYVE27, ZGPAT, ZMAT3, ZMAT5, ZMIZ1, ZMIZ2, ZMYM3, ZMYM4, ZMYND8, ZNF133, ZNF140, ZNF146, ZNF148, ZNF160, ZNF165, ZNF177, ZNF18, ZNF211, ZNF212, ZNF223, ZNF26, ZNF263, ZNF266, ZNF274, ZNF275, ZNF317, ZNF320, ZNF324, ZNF335, ZNF337, ZNF384, ZNF394, ZNF408, ZNF430, ZNF438, ZNF483, ZNF484, ZNF493, ZNF511, ZNF513, ZNF551, ZNF559, ZNF562, ZNF563, ZNF566, ZNF573, ZNF577, ZNF589, ZNF600, ZNF621, ZNF625, ZNF646, ZNF652, ZNF653, ZNF655, ZNF669, ZNF672, ZNF682, ZNF69, ZNF692, ZNF709, ZNF76, ZNF763, ZNF804A, ZNF823, ZNHIT2, ZP1, ZP2, ZRANB2, ZRSR2, ZSWIM2

Column: 1755-8794-6-34.nxml--Neuron_development
Caption: analysis of outliers vs. non-outliers in the three candidate pathways (see Methods). There were **2**  Differentially expressed autism candidate genes for each pathway subgroupGeneSYNGAP1KCTD13NSD1PCDHGA11DMPKNCKAP5LSATB2NOS2ADPP6
Genes (22): ADA, ADRB2, ADSL, ARHGAP15, AUTS2, BCL2, CD38, CD44, DIAPH3, DUSP22, EIF4E, EPHA6, PDE4A, PEX7, RIMS3, RORA, RPL10, SLC25A12, STK39, TMLHE, TPH2, TSPOAP1

Column: 1755-8794-6-34.nxml--Unnamed_3
Genes (14): CACNA1G, CD44, DMPK, DRD2, EPHB6, GPC6, KCTD13, MAPK3, MED12, NRP2, NSD1, SYNGAP1, TSC2, TSN

Column: 1755-8794-6-34.nxml--Unnamed_6
Genes (9): DMPK, DPP6, KCTD13, NCKAP5L, NOS2, NSD1, PCDHGA11, SATB2, SYNGAP1
